Gene lists read by software from the paper's tables and supplementary files (Rummagene). Names were converted to human gene symbols, whatever the organism studied; row order is not kept.

Genes (9): IL2 TLR2 HSPD1 TLR3 TLR5 HSPA1A TLR1 TLR4 IL6
Column: main.nxml--Gene
Caption: The specific primers listed in **Table 1**  Gene-special primers used in the real time RT-PCR analysisTLR1TLR2TLR3TLR4TLR5TLR15TLR21IL-2IL-6IFN-αIFN-γIgAIgGHSP60HSP70HSP90β -actin

Paper: PMC8554259
